Gene lists read by software from the paper's tables and supplementary files (Rummagene). Names were converted to human gene symbols, whatever the organism studied; row order is not kept.

Genes (17): DDR2 ROS1 MET PTEN FGFR2 NF1 KRAS FGFR1 PDGFRA BRAF NTRK1 RET TERT TP53 EGFR PIK3CA SERPINB3
Column: 12964_2025_Article_2410.nxml-Table_2-Histological_types

Paper: PMC12482483
